Paper: PMC11119709
Gene lists read by software from the paper's tables and supplementary files (Rummagene). Names were converted to human gene symbols, whatever the organism studied; row order is not kept.

Column: 13287_2024_3765_MOESM3_ESM.docx-0-Target
Genes (72): ADAT2, ADGRF1, ADGRG1, AIF1, AP1AR, ARSB, ASCC1, ATF6B, ATP23, C3, CCL2, CD79A, CDK15, CDK20, CETN2, CKLF, CLCA2, CLEC4M, CTSE, DDHD2, DDIT3, DPEP1, EYA2, FCRLA, FGL1, FKBP6, FTMT, FUT9, FXYD6, GBA3, GIMD1, GOLM2, GOT1, GRK2, HLA-G, IBSP, IL34, ITPK1, JPT1, KIF3A, KITLG, LDHA, LIMD2, LY86, LYN, MAEA, MED10, MMP12, MMP8, MMP9, MYZAP, NPM1, NPY, NSF, PDRG1, PLS3, PPP4C, PROM1, RAB38, RDH12, RHOG, RNF8, RTN1, S100P, STK10, TAF12, THOP1, TNFSF14, TPRKB, TRIM28, TXNL1, UNG

Column: 13287_2024_3765_MOESM3_ESM.docx-0-Entrez_Gene_Symbol
Genes (138): ACO1, ACOT13, ADAT2, ADGRF1, ADGRG1, AIF1, AKIRIN2, AKT2, ANKRA2, AP1AR, APBB3, ARMC5, ARSB, ASCC1, ATF6B, ATP23, ATP5PB, B3GALT5, BAMBI, C3, CALB1, CASP10, CCL2, CCL22, CCN4, CD79A, CD96, CDC34, CDK15, CDK20, CDK5RAP3, CETN2, CHIT1, CIBAR1, CKM, CLCA2, CLEC4G, CLEC4M, CMTM4, CNP, CTF1, CTSE, CYP3A4, DAG1, DDHD2, DDIT3, DMKN, DPEP1, EFCAB14, EMC10, ERMN, EYA2, FAM110A, FBP1, FBXL4, FCRLA, FGL1, FKBP6, FTMT, FUT9, FXYD6, GAGE2D, GBA3, GDA, GDAP1L1, GIMD1, GOLM2, GOT1, GPD1, GRK2, HLA-G, IBSP, ICAM1, IL18RAP, IL34, ITPK1, JPT1, KIF3A, KITLG, KRT71, LDHA, LGALS1, LIMD2, LIPG, LRRC52, LY86, LYN, MACROD2, MAEA, MAGEA10, MAGED1, MAP1LC3B2, MED10, MMP12, MMP8, MMP9, MORF4L2, MUC1, MYZAP, NPM1, NPY, NSF, PCDHA4, PDRG1, PLS3, POR, PPP4C, PROM1, RAB38, RDH12, RHOG, RNF8, RPSA, RTN1, S100P, SCGB2A1, SETMAR, SH2D1A, SPATA46, SPATC1L, SPOCK2, SRI, STARD5, STK10, TAF12, TGM2, THOP1, THPO, TMEM59L, TMEM8B, TNFSF14, TPRKB, TRAPPC6B, TRIM28, TXNL1, UGT1A1, UNG, ZCCHC18
